Paper: PMC11794895
Gene lists read by software from the paper's tables and supplementary files (Rummagene). Names were converted to human gene symbols, whatever the organism studied; row order is not kept.

Column: 41420_2025_Article_2324.nxml-Table_1-m6A_regulator
Genes (13): ALKBH5, FTO, HNRNPA2B1, IGF2BP1, IGF2BP2, IGF2BP3, METTL14, METTL3, VIRMA, WTAP, YTHDC1, YTHDF1, YTHDF2
